Paper: PMC9355568
Source: Rummagene, which extracts columns of genes from supplementary tables. Genes are given as human symbols even where the study used another organism, and not in the table's order.

Column: elife-77999-fig1-data3.xls-Figure_1_-_Source_data_3-Unnamed_7
Caption: expression in the mouse lens (p=5.5e-3), and human eye diseases (cataract: p=8.5e-3) (Figure 1C, **Figure 1—source data 3**)  Enrichment of candidate genes in different processes/functions
Genes (9): ARR3 BIRC7 CRB1 CRYBA1 CRYBA4 GUCA1B GZMK KRT12 OPTC
